Paper: PMC11891490
Gene lists read by software from the paper's tables and supplementary files (Rummagene). Names were converted to human gene symbols, whatever the organism studied; row order is not kept.

Column: CAM4-14-e70615-s001.docx-0-Biomarker
Genes (5): AR, CD274, CXCR2, EGFR, ERBB2
